Paper: PMC3621838
Source: Rummagene, which extracts columns of genes from supplementary tables. Genes are given as human symbols even where the study used another organism, and not in the table's order.

Column: 1741-7007-11-19.nxml--Unnamed_1
Caption: cDNA screen for regulators of NF-κB signaling, we identified 154 activators and 88 repressors [**2**]  High confidence functional targets from miRNA predictions and genome-wide cDNA screenGeneMYD88RASL11BRELATRIM22BECN1CCNL2PLEKHB1TULP3TNFSF10MATN2GPR161PTGER2TLR7IKBKGMAP3K11PTGDRTNK2SLC7A5LPAR2STMN1NFKBIETSPAN13
Genes (22): BECN1, CCNL2, GPR161, IKBKG, LPAR2, MAP3K11, MATN2, MYD88, NFKBIE, PLEKHB1, PTGDR, PTGER2, RASL11B, RELA, SLC7A5, STMN1, TLR7, TNFSF10, TNK2, TRIM22, TSPAN13, TULP3
